Paper: PMC5841354
Gene lists read by software from the paper's tables and supplementary files (Rummagene). Names were converted to human gene symbols, whatever the organism studied; row order is not kept.

Column: 41420_2018_30_MOESM2_ESM.docx-0-Gene
Caption: 18S used as the reference (housekeeper) gene. All primers are listed in Supplementary. Table **2**  Supplementarty Table 2
Genes (6): CDKN2D, BCL2, MCL1, BAD, TCEAL1, BCL2L11
